Paper: PMC3294042
Gene lists read by software from the paper's tables and supplementary files (Rummagene). Names were converted to human gene symbols, whatever the organism studied; row order is not kept.

Column: v1.xml-Table_I-Unnamed_0
Genes (17): ABCB1, ALDH1A1, BLVRA, BLVRB, COMT, EPHX1, FBP1, GAD1, GSTM2, GSTP1, HK2, LPO, MARCKS, MTHFR, PKM, PON1, SNN
